Paper: PMC3233562 (part 1 of 2)
Source: Rummagene, which extracts columns of genes from supplementary tables. Genes are given as human symbols even where the study used another organism, and not in the table's order.

Column: pone.0028333.s003.xls-Fat_E2_vs_CTRL-TargetID
Caption: regulated 2239 genes, whereas RG regulated 229 genes and RP regulated 664 genes (Supplemental **Table 3**)  Genes regulated by E2, RG and RP in mouse gonadal fat (Fat), mammary gland (MG) and uterus (Ut) as described in the legend of Table 2.(XLS)  Click here for additional data file
Genes (649): ABAT, ABCC3, ABCD2, ACAP1, ACBD4, ACER3, ACOD1, ACSS1, ACVR1C, ADA, ADAMTS19, ADAMTS2, ADAMTS4, ADAMTS5, ADAP2, ADD3, ADGRD1, ADGRE1, ADGRG3, ADGRG5, ADH1A, ADORA2B, AEBP1, AIF1, AK3, AKAP12, ALDH3B1, ALOX5, ALOX5AP, AMDHD2, AMOTL1, AMPD3, AOAH, AOC3, AP2A2, APOBR, APOC2, APOE, APRT, AQP7, ARAP2, ARG1, ARHGEF18, ARL11, ARPC1B, ARPC5, ARPC5L, ARRB2, ARRDC4, ART3, ASAH1, ATP2A3, ATP8B1, B3GNT5, BACH1, BACH2, BANK1, BCL11A, BCL11B, BCL2, BCL3, BCL7A, BGN, BICC1, BICD2, BLK, BMP1, BMP3, BMPER, BRWD1, BTLA, C1QA, C1QB, C1QC, C1QTNF1, C4A, C5AR1, CAB39L, CADM1, CAMP, CARD11, CASP2, CAV1, CAV2, CAVIN2, CBX1, CBX7, CCL19, CCL3, CCL4, CCL8, CCN4, CCND2, CCNG2, CCR2, CCR5, CCR6, CD14, CD177, CD19, CD2, CD22, CD247, CD27, CD28, CD33, CD3D, CD3E, CD3G, CD44, CD5, CD6, CD63, CD69, CD72, CD79A, CD79B, CD8B, CDK14, CDK20, CDSN, CEBPB, CEBPE, CELF2, CEMIP2, CES3, CFI, CFP, CHI3L1, CHPT1, CHST3, CIB2, CIDEC, CLEC4D, CLEC4E, CLEC5A, CLEC6A, CLN3, CLU, CMTM3, CNN2, CNR2, COL1A1, COL24A1, COL3A1, CP, CPM, CPNE8, CPZ, CRLF3, CRTAP, CRYBA4, CSF1R, CSF2RA, CSF3R, CSNK1G3, CSTF2, CTPS1, CTSA, CTSC, CTSG, CTSH, CTSW, CTTN, CX3CR1, CXCL1, CXCL12, CXCL16, CXCL2, CXCR2, CXCR3, CXCR4, CXCR5, CYLD, CYP7B1, CYSLTR1, CYTH4, CYTIP, DAB2, DDB2, DDX21, DDX28, DEGS1, DGAT2, DGKA, DGKD, DGKG, DIO3, DNASE1L3, DPEP2, DPP4, DUSP10, DUSP2, DUSP4, EBI3, EDNRA, EDNRB, EGFR, EGR3, EIF4ENIF1, ELANE, ELF1, ELL3, ELOVL1, EMB, EMP1, ENTPD2, EPC1, EPS8, ETS1, ETV1, EVL, F10, F13A1, F2R, FAAH, FADS3, FBLIM1, FBLN1, FBLN2, FBXO31, FCER1G, FCGR1A, FCGR2B, FCGRT, FCHO1, FCRL3, FCRLA, FES, FGF13, FGF7, FGL1, FJX1, FKBP10, FKBP11, FLOT1, FLRT2, FLRT3, FN1, FOLR2, FOSL2, FXYD5, FXYD6, GADD45G, GAS2L1, GAS6, GAS7, GCA, GDF3, GFPT2, GGT5, GHITM, GIMAP1, GIMAP5, GIMAP8, GJA1, GLIPR2, GNG12, GNPDA1, GPR171, GPR174, GPR18, GPR183, GPR84, GPT, GPX3, GREB1, GRN, GSDMD, GSN, GUSB, H2AC21, HAAO, HAS1, HCAR2, HDC, HEBP1, HGF, HK3, HMOX1, HP, HR, HSD17B11, HVCN1, IER3, IFITM1, IFITM2, IGF2BP2, IGFALS, IGFBP5, IGFBP6, IKZF1, IL13RA1, IL16, IL17RA, IL1A, IL1B, IL1R2, IL27RA, IL2RG, IL4I1, IL6R, IL7R, INPP5F, INSIG1, IRAK3, IRAK4, IRF8, ISYNA1, ITGAM, ITGB7, ITIH4, ITK, ITM2A, ITPR2, IVNS1ABP, JAK1, JUNB, KCNK13, KCNK6, KDELR2, KDELR3, KLK8, KLRD1, KMT2A, KNG1, KYNU, LAMP1, LAMP2, LASP1, LAT, LBH, LCK, LCN2, LCTL, LDB3, LEP, LGI2, LGMN, LHFPL6, LIMS2, LITAF, LOX, LOXL1, LPCAT2, LRG1, LRRC8A, LRRK2, LSR, LST1, LTB, LTB4R, LTF, LYZ, MAF, MAGED2, MALT1, MAP3K8, MAP4K1, MAP4K2, MAPK13, MAPKAPK2, MCAM, MEF2C, MEOX2, MEST, METTL9, MFAP2, MFAP4, MFGE8, MFNG, MGLL, MMD, MMD2, MMP14, MMP2, MMP3, MMP9, MPO, MRC1, MS4A3, MS4A7, MVP, MYD88, MYOF, NECTIN2, NEDD9, NFAT5, NFE2, NFIL3, NFKBIZ, NGFR, NID2, NPR3, NPY1R, NRAP, NSG2, NUCLEOLIN, NUP210, NXN, OAS2, OLFML3, OPTN, ORM2, OSBPL8, OSM, OSR2, P2RX4, P2RY13, P2RY6, P3H3, P4HA1, PACSIN1, PADI4, PALMD, PAPPA2, PAQR9, PCOLCE2, PCSK6, PDE4B, PDGFRA, PELI1, PGAP6, PGLYRP1, PHGDH, PIGQ, PIK3CB, PILRA, PILRB, PKM, PKP2, PLA1A, PLA2G15, PLAA, PLD1, PLEKHA2, PLEKHF1, PLOD2, PLSCR1, PLTP, PLVAP, PLXNB2, PMP22, PNP, PPP1R1A, PPP2R5A, PRELP, PRF1, PRG4, PRKAR2B, PRKCB, PRKCQ, PRKD2, PROK2, PRPS1, PRTN3, PSAT1, PSIP1, PSMD14, PTGER3, PTGIS, PTP4A3, PTPN22, PTPRB, PTPRCAP, PTPRO, PTX3, PXN, RAB11FIP5, RAB15, RAB3IL1, RAD50, RALGDS, RALGPS2, RALY, RAPGEF1, RAPGEF4, RAPGEF6, RASA2, RASGRP1, RASGRP3, RASL11A, RASL12, RASSF4, RBM28, RBM38, RBP1, RBP4, RENBP, RET, RGS1, RGS16, RGS3, RHOF, RHOU, RNASE6, RNPEP, ROR2, RPAIN, RPL21, RPP25, RSPH1, RTN1, RXFP2, S100A8, S100A9, SAA1, SAP30, SATB1, SBK1, SCAF11, SCAMP5, SCML4, SCP2, SDC3, SDC4, SDCBP, SDF2L1, SDK1, SELENON, SELENOP, SELP, SEMA4A, SEMA6B, SERPINB2, SERPING1, SETD7, SH2D1A, SH2D2A, SIGLEC10, SIRPA, SIRPB1, SLAMF1, SLC11A1, SLC11A2, SLC13A3, SLC13A4, SLC15A3, SLC16A6, SLC24A3, SLC25A19, SLC25A25, SLC2A13, SLC2A6, SLC39A8, SLC43A1, SLC4A4, SLC6A13, SLC7A10, SLCO2A1, SMOX, SMS, SNAI1, SNCG, SNN, SNRPN, SOCS2, SOCS3, SORBS1, SOX5, SP100, SPAG9, SPHK1, SPI1, SPINT1, SPON2, SRA1, SRPK3, SRPX, SRPX2, SSPN, ST6GAL1, ST8SIA4, STAB1, STARD3NL, STARD8, STAT4, STEAP2, STIM1, STK3, SUCNR1, SWAP70, SYAP1, SYNGR2, SYNPO, SYP, TBXAS1, TCEAL9, TCF7, TCIRG1, TGFBI, TGFBR2, TGM2, THBD, TIMM10B, TIMP1, TIMP4, TLE4, TLR2, TLR6, TLR8, TMED3, TMEM119, TMEM150A, TMEM176A, TMEM53, TMIE, TNFAIP2, TNFRSF13B, TNFRSF13C, TNFRSF1A, TNFSF13, TNFSF13B, TNFSF14, TNIP1, TOX, TPBG, TPH2, TREM1, TREM2, TRIB2, TRIM34, TRIM59, TSHR, TSPAN32, TTC7B, TUBA1A, TUBA4A, TYROBP, UBE2L6, UGT1A10, UNC93B1, UPP1, VAPB, VCAN, VCL, VLDLR, VMP1, VSIG4, VWF, WIPF1, WIPI1, WNT4, XDH, ZAP70, ZBTB8A, ZEB2, ZNF318, ZXDA

Column: pone.0028333.s003.xls-Fat_RG_vs_CTRL-TargetID
Genes (524): ABCD2, ABCD3, ACAA2, ACACB, ACADL, ACADM, ACADS, ACAP1, ACO2, ACOT4, ACTB, ACTR3, ADCY7, ADGRG5, ADGRL4, ADH1A, ADHFE1, ADRB3, AIF1, AIFM2, AKAP1, AKAP7, AKNA, ALDH5A1, APCDD1, AQP7, ARHGAP15, ARHGAP25, ARHGAP30, ARHGAP4, ARHGAP9, ARHGDIB, ARHGEF1, ARHGEF18, ARL4A, ARL4C, ARPC1B, ARRDC4, ATAD3A, ATP6V0E2, ATPAF2, B3GNT5, BACH2, BANK1, BCKDHA, BCL11A, BCL11B, BCL6, BIRC5, BLCAP, BLK, BLNK, BPNT1, BTC, BTG1, BTK, BTLA, BUB1B, CARD10, CARD11, CASP2, CAVIN1, CCL11, CCL19, CCL5, CCL8, CCND1, CCR6, CD180, CD19, CD2, CD22, CD247, CD27, CD28, CD302, CD37, CD3D, CD3E, CD3G, CD40, CD52, CD53, CD6, CD69, CD72, CD79A, CD79B, CD82, CD83, CD84, CD8B, CDC20, CDCA4, CDCA7, CDKN3, CDT1, CEBPA, CENPA, CERK, CHKA, CHST1, CHST3, CIB2, CIITA, CKLF, CLMN, CLPX, CLSPN, CLSTN3, CMTM7, CNN2, CNNM2, CNR2, COASY, COQ5, COQ6, CORO1A, COTL1, CPEB3, CPM, CPT2, CRAT, CRELD2, CRLF3, CRLS1, CSAD, CSK, CSRNP1, CTDSPL, CTSE, CTSH, CTSS, CTSW, CXCR3, CXCR4, CXCR5, CYBA, CYP4B1, CYTIP, DDB2, DDHD2, DDO, DECR1, DEF6, DEK, DGAT1, DGKA, DLAT, DLC1, DLST, DMWD, DNASE1L3, DOCK2, DOK3, DUSP2, DUSP4, E2F2, EBF2, ECHS1, EEF1B2, EGR3, EHD2, ELF1, ELL3, ELMO1, EMB, EML4, ENPP1, EPHX2, ERH, ETFA, ETFB, ETFRF1, ETS1, EVL, EZR, FAAH, FAU, FBXO21, FCGRT, FCHO1, FCHSD2, FCRLA, FFAR4, FGD2, FGF10, FGFRL1, FMO1, FNBP1, FOXP1, FXYD5, FYB1, GABARAPL1, GALM, GATAD1, GIMAP1, GIMAP5, GIMAP8, GLIPR1, GMFG, GMIP, GNB5, GPD1, GPR171, GPR174, GPR18, GPR183, GPT, GPT2, GPX3, GRK2, GSN, GSTZ1, H2AC11, H2AC12, H2AC13, H2AC15, H2AC20, H2AC7, H2AZ1, HAAO, HCAR1, HCAR2, HCLS1, HCST, HHEX, HIBADH, HMGA1, HMGB2, HSD17B4, HSD3B7, HTRA3, HVCN1, IDH3A, IFI30, IGK, IKZF1, IL10RA, IL16, IL18R1, IL27RA, IL2RG, IL4I1, IL7R, INPP5D, IRAG2, IRF4, IRF8, IRX3, ITGAL, ITGB7, ITK, IVD, KIF23, KLHL6, KLK8, KLRD1, KYNU, LAPTM5, LAT, LAT2, LBH, LBR, LCK, LCP1, LDHD, LIMS2, LIPE, LMNB1, LMTK1, LPIN1, LPXN, LSP1, LST1, LTB, LY6D, LY86, LY9, LZTS2, MALT1, MAOB, MAP3K1, MAP3K14, MAP4K1, MAP4K2, MAST3, MCM5, MCM6, MEF2C, MGAT4B, MGLL, MGST3, MKI67, MNS1, MPEG1, MS4A1, MSN, MSRB2, MTCH1, MYH10, MYO1E, MYO1G, N4BP2, NAPSA, NCAPD2, NCF4, NDUFS2, NET1, NFKBIE, NFKBIZ, NFS1, NHERF2, NIPSNAP2, NKG7, NNAT, NR1D1, NRG4, NRM, NRN1, NSG2, NT5E, NTRK2, NUDT12, NUP210, NUSAP1, OGDH, OPLAH, ORMDL3, PACSIN1, PAFAH1B3, PARVG, PCCA, PCCB, PDE1A, PDE4B, PDE4DIP, PDK4, PEG3, PELI1, PEX16, PFN1, PGM2, PHF11, PIK3CD, PIK3CG, PINK1, PKP2, PKP4, PLA1A, PLA2G12A, PLAC8, PLCB2, PLCG2, PLEK, PLIN1, PML, PNPLA2, POLD1, POLDIP2, POU2AF1, POU2F2, PPFIBP1, PPM1A, PRC1, PRDX3, PRF1, PRG2, PRKCB, PRKCQ, PSD4, PSIP1, PSMB9, PSTPIP1, PTMA, PTP4A1, PTPN14, PTPN18, PTPN22, PTPN6, PTPRC, PTPRCAP, RAB27A, RAB34, RAC2, RALGPS2, RAPGEF6, RASGRP1, RASGRP3, RASSF2, RASSF5, RBM38, RBMS2, RBPMS2, RDH12, RGS1, RGS10, RGS4, RHOF, RIC3, RNASE6, RPGRIP1, RPL12, RPL13A, RPL17, RPL18A, RPL19, RPL21, RPL26, RPL28, RPL31, RPL32, RPL35A, RPL36, RPL36A, RPL37A, RPL39, RPL7A, RPL8, RPS10, RPS13, RPS15, RPS16, RPS21, RPS23, RPS25, RPS26, RPS27, RPS28, RPS3, RPS3A, RPS4X, RPS6KA1, RYK, SAMHD1, SAMSN1, SATB1, SCML4, SCP2, SCTR, SELENON, SELL, SERPINE2, SH2D1A, SH2D2A, SH3BGRL3, SH3BP2, SHISA5, SIGLEC10, SIK2, SIRT7, SLA, SLAMF1, SLAMF8, SLC19A1, SLC1A5, SLC25A1, SLC25A19, SLC25A20, SLC27A1, SLC2A4, SLC38A2, SLC40A1, SLC43A1, SLC7A5, SLC9A6, SLPI, SMS, SNRK, SNRPD3, SNRPF, SNRPG, SORBS1, SORT1, SP100, SPATA13, SRPK3, SRR, ST3GAL3, ST6GAL1, ST8SIA4, STAT4, STIM1, STK17B, STK24, STK4, STX11, SUCNR1, SWAP70, TAP1, TBC1D1, TCF7, TDRKH, TES, THY1, TIMP4, TK1, TLR1, TMEM108, TMEM53, TMSB10, TMSB4X, TNFRSF13B, TNFRSF13C, TNFRSF18, TNFRSF4, TOP2A, TOX, TPST1, TRAF1, TSPAN32, TXNIP, UGP2, UHRF1, UNC93B1, VAV1, VAV2, VPREB3, WAS, WIPF1, ZAP70, ZCCHC14, ZFP36L1, ZXDA

Column: pone.0028333.s003.xls-Fat_RP_vs_CTRL-TargetID
Genes (528): ABCD2, ACAA2, ACADL, ACADS, ACADSB, ACADVL, ACAP1, ACO1, ACSS1, ACTB, ADCY5, ADCY7, ADD3, ADGRG5, ADH1A, ADHFE1, ADRB2, ADRB3, AGT, AKNA, ALAS1, ALDH1A1, ANGPTL4, AP3S1, APCDD1, AQP7, ARHGAP15, ARHGAP25, ARHGAP30, ARHGAP4, ARHGAP9, ARHGDIB, ARHGEF1, ARHGEF3, ARID1A, ARID3B, ARL2, ARL4A, ARL4C, ART3, ASNS, ATP1B1, ATP5MG, ATXN10, B3GNT5, BACH2, BANK1, BCAP31, BCKDHA, BCKDHB, BCL11A, BCL11B, BCL2L13, BCL6, BCOR, BIRC5, BLK, BLNK, BTC, BTG1, BTK, BTLA, BUB1B, CABLES1, CAMK1, CAPN2, CARD11, CAT, CBFB, CBR1, CCL11, CCL19, CCL8, CCNB1, CCND1, CCNT2, CCR6, CD151, CD163, CD180, CD19, CD2, CD22, CD247, CD27, CD28, CD37, CD3D, CD3E, CD3G, CD40, CD44, CD5, CD52, CD6, CD69, CD72, CD79A, CD79B, CD82, CD83, CD84, CD8B, CDC20, CDC42SE1, CDCA2, CDCA3, CDCA4, CDCA7, CDK14, CENPA, CERK, CGNL1, CHCHD6, CHDH, CHST1, CHST3, CIB2, CIDEC, CIITA, CLDN15, CLSTN3, CMTM7, CNR2, COPZ2, CORO1A, COTL1, COX7A2, CPM, CPT2, CPXM1, CRAT, CRLF3, CRTAC1, CSAD, CSK, CSRNP1, CTDSPL, CTSE, CTSH, CTSW, CX3CR1, CXCR4, CXCR5, CYB5A, CYBA, CYCS, CYLD, CYP4B1, CYTH4, CYTIP, DBP, DDT, DEF6, DGAT1, DGKA, DNAJC7, DNASE1L3, DOCK10, DOCK2, DOK3, DOLK, DUSP2, DUSP23, E2F2, EBF2, ECHDC2, ECI1, ECI2, EGR3, ELL3, ELMO1, EML4, ENPP1, EPHX2, EPPK1, ETFA, ETS1, EZH2, EZR, FAAH, FAH, FAHD1, FBL, FBXO21, FCHO1, FCHSD2, FCRLA, FEN1, FFAR4, FGD2, FGF10, FGFRL1, FKBP7, FNBP1, FOXP1, FYB1, FYN, GDE1, GHITM, GHR, GIMAP1, GIMAP5, GIMAP8, GLIPR1, GLIPR2, GLRX3, GMFG, GMIP, GPR171, GPR174, GPR18, GPR183, GPT, GPX3, GPX4, GRHPR, GRK2, GRK6, GSTA3, GSTK1, GSTM5, GSTT2, H2AC11, H2AC12, H2AC13, H2AC15, H2AC7, HAAO, HACD2, HCAR1, HCAR2, HCLS1, HCST, HDGFL2, HHEX, HMGA1, HMGB2, HNRNPA2B1, HNRNPDL, HPS3, HSPB1, HSPB8, HTRA3, HVCN1, ICAM1, IFI30, IGK, IKZF1, IL10RA, IL16, IL27RA, IL2RG, IL4I1, IL7R, INMT, INPP5D, IRAG2, IRF1, IRF4, IRF5, ITGAL, ITGB7, ITK, KANK3, KCNAB2, KIF1B, KIF23, KIFAP3, KLHL6, KLRD1, KMT2A, KYNU, LAPTM5, LAT, LAT2, LBH, LBR, LCK, LCP1, LGALS1, LIMS2, LIPE, LMNB1, LMTK1, LPIN1, LPXN, LSP1, LTB, LTC4S, LY6D, LY9, LYPLAL1, LZTS2, MAP1LC3A, MAP3K1, MAP3K6, MAP4K1, MAP4K2, MAST3, MCM2, MCM4, MCM5, MCM6, MEF2C, MFNG, MGMT, MGST1, MGST3, MKI67, MLYCD, MNS1, MOCS2, MREG, MRPS28, MSI2, MSN, MTF2, MTHFD2, MTUS1, MYO1E, MYO1G, N4BP2, NAPSA, NCF4, NDN, NDRG2, NDUFB10, NDUFB2, NDUFB9, NFKB1, NFKBIE, NHERF1, NHERF2, NICN1, NKG7, NNAT, NOCT, NPR2, NR1D1, NRG4, NRM, NRN1, NSG2, NT5E, NTRK2, NUP210, NUSAP1, OPN3, PACSIN1, PAFAH1B3, PALM, PARP1, PARVG, PCCA, PCCB, PCK1, PDE4B, PDE4DIP, PDK2, PER1, PER2, PEX14, PEX19, PEX3, PEX5, PGM2, PHLDA3, PIK3CD, PIK3CG, PIP4K2A, PKP2, PLAA, PLAGL2, PLCB2, PLCG2, PLCL2, PLEKHA2, PLIN1, PLIN4, PMEPA1, PML, PNPLA2, POLDIP2, POR, POU2AF1, POU2F2, PPP1R1A, PRC1, PRDM2, PRDX5, PRG2, PRKAR2B, PRKCB, PRKCD, PRKCQ, PRKD2, PRUNE1, PSD4, PSIP1, PSMB8, PTGER3, PTPN22, PTPN6, PTPRCAP, PXMP4, PYGL, RAB27A, RAB34, RAB8B, RAC2, RAF1, RALGPS2, RAPGEF4, RASGRP1, RASSF2, RASSF5, RBM38, RBP4, RBP7, RBPMS2, RDH12, REEP6, RGS1, RHBDL1, RHOF, RNASE6, RPA1, RPGRIP1, RPS6KA1, RRM1, S100A1, S100A11, SAMHD1, SAMSN1, SATB1, SCML4, SCTR, SDHB, SELENBP1, SELL, SERF1A, SFXN4, SH2D2A, SH3BP2, SH3KBP1, SHISA5, SIGLEC10, SIRT3, SKP1, SLA, SLAMF1, SLC12A6, SLC15A3, SLC27A1, SLC2A4, SLC35B3, SLC35C1, SLC38A2, SLC5A6, SLC7A10, SLC7A5, SMOC1, SMS, SNCG, SNN, SORBS1, SORL1, SORT1, SP100, SPATA13, SPCS3, SQOR, SRPK3, SRRT, ST13, ST6GAL1, ST8SIA4, STAT4, STIM1, STK17B, STK4, STX11, SULF2, SULT1A1, SWAP70, TAP1, TBC1D1, TCF7, TEF, TES, TESK1, THY1, TIMP4, TK1, TLE4, TLR1, TMEM108, TMEM120A, TMEM134, TMSB10, TNFRSF13B, TNFRSF13C, TNFRSF18, TNS3, TOP2A, TOX, TRAF1, TRAF3, TSHR, TSPAN12, TSPAN32, TSPAN4, TSPO, TSPOAP1, TWIST1, UCK1, UGCG, UHRF1, VAV1, VPREB3, WAS, WNK1, YBX3, YWHAB, ZAP70, ZCCHC7, ZNF292

Column: pone.0028333.s003.xls-MG_E2_vs_CTRL-TargetID
Genes (286): ABAT, ABCA9, ACACA, ACBD4, ACTA2, ACVR2B, ADAMTS19, ADAMTS2, ADGRD1, ADGRE1, ADORA1, AGFG2, AIF1, AKT2, AMOTL1, AOAH, AREG, ATP1A4, ATP1B1, ATP1B2, ATP2A3, ATP6V0E2, ATP8B1, ATP9A, BBC3, BCL6B, BCL9L, BMP3, C1QA, C1QB, C1QC, C1S, C3, C4A, CAMK2N1, CAPZB, CARD10, CAVIN3, CCL8, CCN5, CCR5, CD14, CD163, CD180, CD86, CDH5, CDR2, CDSN, CEBPA, CELA1, CHI3L1, CIB2, CLDN11, CLDN5, CLMN, CMA1, COL18A1, CP, CPA3, CRTAC1, CSF1R, CSN3, CSNK1G2, CTNS, CTSC, CTSH, CXCL13, CXCL16, CYGB, CYP7B1, DAB2, DAB2IP, DAPK2, DDIT4, DDR1, DENND2B, DGAT2, DKK3, DMWD, DNAJC6, DPEP2, DUSP1, DUSP10, DUSP8, EFS, EGFL7, EGFR, EGR1, EGR2, ELN, EMB, ESRRB, EZR, F13A1, F2R, FADS3, FASN, FCER1A, FCGR1A, FCGR2B, FFAR2, FGF1, FGF13, FGFR2, FGFRL1, FGG, FHL1, FMNL3, FN1, FOLR2, FOSB, FOXA1, FYB1, GAS6, GAS7, GJA1, GNG12, GPC1, GPIHBP1, GPR156, GPX3, GREB1, GSN, HEBP1, HIF1A, HIPK2, HOXB5, HR, HSP90AB1, HSPA12B, IFITM1, IGFALS, IGFBP6, IGSF10, IL18, IL1R2, IL33R, IRAK2, IRF4, ITGA11, ITGA7, ITIH5, KCNE5, KCNH2, KCNJ8, KCNK3, LAMB2, LAMC2, LCN2, LEP, LGMN, LHFPL2, LIMS2, LIPF, LMO4, LMTK1, LMTK2, LRRC15, LRRC3, LTBP4, LTC4S, LY86, LYVE1, MBOAT1, MCAM, MEST, MGLL, MGP, MKNK2, MMD2, MMRN2, MRC1, MS4A7, MYL4, MYO10, MYOM3, NABP1, NEDD9, NET1, NFIC, NGFR, NID2, NKD1, NME7, NNMT, NOS3, NOTCH3, NOTCH4, NPR3, NRARP, OAS2, OGN, OLFM1, OPTN, OSR2, PALM, PALMD, PAQR7, PAQR9, PCDH12, PCSK6, PDE2A, PDGFB, PDGFRA, PDHB, PEA15, PEG3, PHGDH, PINK1, PKP2, PLA1A, PLA2G2E, PLAC8, PLIN1, PLOD2, PLXNA2, PLXND1, PMEPA1, PRKAG3, PRSS35, PRTN3, PTN, PTP4A3, RALY, RAP1GAP2, RASL11B, RASL12, RBM28, RET, RGS3, RGS4, RGS5, RHBDF1, RHOD, RNASE4, RNPEPL1, ROBO4, RPL31, RTN2, S100A9, SAP30L, SCARF2, SERPINE2, SFRP5, SH3TC1, SLC13A4, SLC1A1, SLC24A3, SLC25A19, SLC2A3, SLC6A13, SLPI, SOAT1, SOCS2, SOX4, SOX7, SPARC, SPON1, SPON2, SRPX, ST3GAL3, STARD13, SUCNR1, SYNM, SYP, SYT12, TAMALIN, TATDN2, TCF15, TGFBR2, TGM2, THY1, TIMP4, TLN2, TLR7, TMEM176A, TNS1, TPBG, TPH1, TPH2, TSPAN17, TUFT1, USP18, VSIG4, ZFPM1, ZNF423

Column: pone.0028333.s003.xls-MG_RP_vs_CTRL-TargetID
Genes (13): CTNS, DBP, DMBT1, GPX3, IDO1, NNAT, PCDH12, PER1, PER2, PROM2, SLC12A2, SLC5A6, TXNIP

Column: pone.0028333.s003.xls-Ut_E2_vs_CTRL-TargetID
Genes (1280): A2M, AARD, AATF, ABCF2, ABHD14A, ABHD14B, ABI1, ABI3, ACAA2, ACADM, ACBD4, ACER3, ACOD1, ACP2, ACP3, ACSL1, ACSS1, ACTN1, ACTR3, ACVR2B, ACY1, ADAM17, ADAM8, ADAM9, ADAMTS12, ADAMTS2, ADAMTS4, ADAMTS9, ADAMTSL4, ADCY6, ADD3, ADGRE1, ADH1A, ADORA2B, ADPRH, ADSL, ADSS1, AGT, AGTRAP, AIF1, AK1, AK3, AKAP1, AKAP12, AKAP8L, ALAD, ALAS1, ALDH1A2, ALDH3B1, ALDH4A1, ALDH5A1, ALDOA, ALG6, ALOX5AP, ANAPC5, ANGPT2, ANGPTL4, ANGPTL7, ANKMY2, ANKRD22, ANLN, ANO4, ANP32A, ANPEP, ANTXR1, ANXA1, ANXA3, ANXA4, AOAH, AP3B2, AP3S1, AP4S1, APCDD1, APLNR, APOBR, APOC2, APOD, APOE, APP, AQP11, AQP3, AQP4, AQP9, ARAF, ARF5, ARF6, ARFGAP2, ARFRP1, ARG1, ARG2, ARHGEF3, ARID3A, ARL11, ARL2BP, ARL3, ARL8A, ARPC1B, ARPC2, ARSA, ASB13, ASNS, ASS1, ATF4, ATF5, ATG3, ATG9B, ATP1A2, ATP1B1, ATP1B2, ATP2A2, ATP2A3, ATP6V1A, ATP6V1C1, ATP6V1E1, AXIN2, B3GNT3, B3GNT5, B4GALT1, B9D1, BACH1, BACH2, BCAT1, BCKDK, BCL11A, BCL2, BCL3, BDH2, BEX2, BEX3, BEX4, BHLHE40, BICD2, BIN1, BIRC2, BLK, BMP1, BMP3, BMP4, BMP8A, BRD9, BST2, BTBD3, BTBD6, BTLA, BUD31, BZW1, C1QA, C1QTNF3, C1S, C2CD2L, CADM1, CALD1, CALML3, CAMP, CAPN2, CASP4, CAVIN2, CBLN1, CBR3, CBS, CBX7, CCDC3, CCDC68, CCL11, CCL19, CCL2, CCL27, CCL3, CCL4, CCL7, CCL8, CCN1, CCN2, CCN5, CCND1, CCNG1, CCNL1, CCR5, CCR6, CCRL2, CD14, CD177, CD180, CD19, CD2, CD200, CD244, CD247, CD27, CD274, CD33, CD3D, CD44, CD52, CD53, CD68, CD79A, CD79B, CD83, CD84, CD86, CD8B, CD93, CDC42, CDCA7, CDH16, CDH5, CDKN1A, CDKN1C, CDKN2B, CDR2, CDV3, CEBPB, CENPB, CEPT1, CERK, CERS5, CES3, CFP, CHD7, CHDH, CHFR, CHI3L1, CHST3, CIB1, CIITA, CIRBP, CITED4, CLCA4, CLCN3, CLDN1, CLDN10, CLDN11, CLDN3, CLDN5, CLEC4D, CLEC4E, CLEC5A, CLEC6A, CLEC7A, CMA1, CMTM8, CNFN, CNOT10, CNTN1, COL12A1, COL14A1, COL16A1, COL17A1, COL18A1, COL1A1, COL1A2, COL24A1, COL3A1, COL4A1, COL4A2, COL5A1, COL5A2, COL6A1, COL6A2, COL6A3, COL7A1, COL8A1, COL8A2, COPS7A, COQ10B, COQ6, CORO1C, COX7A2L, CP, CPA3, CPEB4, CPM, CRACR2B, CRIP2, CRYL1, CRYZL1, CSF1R, CSF2RA, CSF3R, CSMD2, CSRNP1, CSTB, CTPS1, CTPS2, CTSB, CTSC, CTSF, CTSK, CTSS, CTSZ, CX3CR1, CXCL1, CXCL12, CXCL2, CXCL5, CXCR2, CXCR4, CXCR5, CYGB, CYP27A1, DAAM1, DAB2, DACT2, DAG1, DAPK2, DBF4, DBI, DBP, DCLK1, DCP1B, DCPS, DCXR, DDAH1, DDB2, DDHD2, DDIT3, DDO, DDX21, DDX3X, DEFB114, DEGS1, DENND2B, DEPTOR, DGKA, DGUOK, DHCR24, DIO2, DIRAS2, DKK3, DLGAP1, DLX6, DMAC2L, DMAP1, DNAJB9, DOK2, DPEP2, DPP4, DTYMK, DUSP1, DUSP10, DUSP16, DUSP6, DYNC1I1, DYNC2I2, DYNC2LI1, DYNLL1, DYNLT3, ECD, ECHDC2, ECM1, EDNRB, EEF1B2, EEF1D, EEF2, EEF2K, EFHD1, EGLN3, EIF2B1, EIF3D, EIF3G, EIF3I, EIF4A2, EIF4EBP1, ELAVL1, ELK3, ELN, ELP2, ELP3, EMILIN2, EMP1, ENC1, ENG, ENO1, ENPP1, ENPP5, ENTPD2, EPC1, EPHA3, EPHX3, EPHX4, EPS15, ERGIC3, ERN1, ESD, ESM1, ESRRA, ETFDH, ETFRF1, EVC2, EVI2A, EVPL, EXD2, EXOSC2, EXOSC7, F10, F13A1, FAAH, FABP5, FAP, FARSB, FAU, FBL, FBLN1, FBLN2, FBN1, FBXL5, FBXO32, FCER1G, FCGR1A, FCGR2B, FCRL3, FCRLA, FES, FGFR2, FKBP4, FLNB, FLRT2, FLRT3, FLT1, FMO1, FN1, FNDC3B, FNDC5, FOS, FOSL2, FOXC1, FRRS1, FRZB, FSCN1, FST, FSTL1, FTH1, FURIN, FXN, FXYD4, FXYD5, FYB1, FZD10, G0S2, G3BP1, GABARAPL1, GABRP, GADD45A, GADD45B, GADD45G, GALM, GALNT16, GANC, GARNL3, GART, GAS7, GATA2, GBP5, GCH1, GCLM, GDA, GDF10, GDF3, GDNF, GEMIN4, GGT5, GGTA1, GIMAP1, GIMAP5, GIMAP8, GJA1, GJA5, GJB2, GJB6, GLIPR1, GLIPR2, GLRX, GLTP, GMPR, GNA13, GNAI2, GNG12, GNG2, GNG5, GNG7, GNGT2, GORASP2, GOSR2, GPC3, GPD2, GPNMB, GPR137B, GPR171, GPR65, GPR84, GPR87, GPRASP1, GPRASP2, GPRC5A, GPX1, GPX2, GPX3, GRB7, GREB1, GREM1, GREM2, GRINA, GSDMD, GSN, GSR, GSTM1, GSTM2, GSTM5, GSTP1, GSTT1, GSTZ1, GTF2I, GUK1, GUSB, GYG1, GZMM, H2BC15, H2BC9, H6PD, HAAO, HAP1, HAS2, HCAR1, HCAR2, HCFC1, HDAC11, HEBP1, HERC4, HEXB, HIF1A, HK2, HK3, HMGA1, HMGCS2, HMOX1, HOMER2, HOXA9, HOXB7, HOXC6, HOXD9, HP, HPRT1, HSD11B2, HSD17B7, HSD17B8, HSP90AA1, HSPA2, HSPA8, HSPB7, HSPG2, HSPH1, HTRA1, IDH1, IDH3G, IER3, IFITM1, IFT81, IGBP1, IGF1R, IGF2, IGFBP2, IGFBP3, IGFBP4, IGFBP5, IGFBP7, IGK, IGSF5, IKBKE, IL10RB, IL13RA1, IL17RB, IL17RE, IL1A, IL1B, IL1R2, IL1RN, IL20RB, IL6R, IMMP2L, IMPDH2, INHBA, INHBB, INMT, INSIG2, IQGAP1, IRAG2, IRAK3, IRF2BP2, IRF9, ISLR, ITGA1, ITGA11, ITGA5, ITGA6, ITGAV, ITGB5, ITGBL1, ITPR2, IVD, IVNS1ABP, JAK1, JAK3, JDP2, JPT1, JUNB, KAT6B, KCNAB1, KCNJ15, KCNK1, KCNK13, KCNK6, KCTD4, KDELR3, KHK, KIF23, KIFC2, KIT, KLF4, KLHDC1, KMT2A, KMT5A, KNG1, KPNA1, KRT20, KRT7, KRTCAP3, KYAT1, LAMB2, LAMP2, LANCL1, LAPTM5, LARGE1, LARGE2, LCMT1, LCN2, LCP2, LDB2, LEFTY1, LEMD2, LEP, LGALS3, LGMN, LGR5, LGR6, LHFPL6, LILRB4, LIPH, LITAF, LMCD1, LMNA, LMNB1, LOX, LOXL1, LOXL2, LPAR4, LPCAT2, LRG1, LRP11, LRRC15, LRRC59, LRRC8A, LSM3, LSP1, LST1, LTB, LTB4R, LTBP1, LTBP3, LTBP4, LTF, LUC7L, LUM, LY86, LYZ, LZTS2, LZTS3, M6PR, MAF, MAFG, MAL, MALT1, MAN2B1, MAOB, MAP1LC3A, MAP1LC3B, MAP2K6, MAP3K8, MAP4K4, MAPK6, MARCKS, MAST2, MAT2B, MATN4, MBD4, MBNL2, MBTPS1, MCL1, MED24, MED4, MEFV, MEIS1, MEOX1, METTL27, MFAP4, MFGE8, MFHAS1, MGP, MIDN, MIF4GD, MLKL, MMGT1, MMP10, MMP12, MMP13, MMP14, MMP17, MMP3, MMP9, MMRN1, MND1, MOGS, MOXD1, MPEG1, MRPL20, MRPL23, MRPL40, MRPL49, MRPL9, MRPS31, MS4A7, MSMO1, MSRB1, MSRB2, MSX1, MYD88, MYG1, MYH9, MYL4, MYO1F, MYOF, NAB1, NAMPT, NAPSA, NCF1, NDUFS4, NEK3, NEK8, NFE2, NFE2L1, NFIA, NFIB, NFIL3, NFKBIA, NFKBIZ, NGEF, NGFR, NHERF1, NIP7, NIPSNAP1, NIPSNAP2, NKD1, NKG7, NLRX1, NME3, NME4, NME7, NNMT, NOB1, NOCT, NOS2, NOTCH1, NOTCH4, NPC2, NPR2, NPTX2, NR1D1, NR1I4, NR2F6, NRARP, NRG1, NRM, NSMAF, NSMF, NSUN5, NT5C3A, NTAN1, NUMA1, NUP210, NUP43, NUPR1, OASL, OAT, OGN, OLFML1, OLFML2B, ORC5, ORC6, OSBPL3, OSBPL8, OSM, OSMR, OSR2, OXTR, P2RY1, P2RY14, P2RY6, PABPC1, PAFAH1B1, PAFAH1B3, PAK3, PALLD, PAN2, PAPLN, PAPPA, PARN, PARVA, PCGF1, PCMT1, PCOLCE2, PDCD4, PDE4B, PDGFA, PDGFRA, PDGFRB, PDLIM3, PDLIM4, PER3, PEX11B, PF4, PFDN2, PFDN5, PGAM1, PGD, PGK1, PGLYRP1, PGLYRP4, PGM2, PGM5, PHLDA1, PHPT1, PICALM, PIGT, PIK3CB, PIK3CG, PIK3R1, PILRA, PILRB, PIM1, PKD2, PKM, PLA1A, PLA2G10, PLA2G12A, PLA2G7, PLAA, PLAC8, PLAU, PLAUR, PLEK, PLIN2, PLOD1, PLOD2, PLP2, PLS3, PLSCR1, PLVAP, PMEPA1, PMM1, PMP22, PNCK, POC1B, POLD2, POLR1H, POLR2A, POLR2E, POU2AF1, POU2F1, PPARD, PPARGC1A, PPBP, PPIC, PPIE, PPL, PPP1R12A, PPP1R14B, PPP1R3B, PPP1R9A, PPP1R9B, PPP2R2B, PPP2R5C, PPP2R5D, PPP4R1, PQBP1, PRDX5, PREP, PRG2, PRKCZ, PRLR, PRMT5, PRODH, PROK2, PRR15L, PRSS22, PRSS27, PRSS8, PSCA, PSIP1, PSMC3IP, PSMD10, PSMD11, PSMD14, PSMD8, PSMG2, PSTPIP1, PTCH1, PTEN, PTGES, PTGIS, PTGR3, PTN, PTP4A2, PTPN1, PTPN12, PTPRB, PTPRCAP, PTPRD, PTPRE, PTPRS, PTS, PYGL, QSOX1, RAB10, RAB15, RAB32, RAB5C, RAB6A, RABAC1, RAI14, RALY, RAMP2, RAMP3, RANGRF, RAP2C, RARRES2, RASD2, RASGRF1, RASSF4, RAVER2, RB1, RBBP7, RBMS1, RBP2, RBP4, RBPMS, RCAN1, RCL1, RDM1, REC8, REPIN1, RERG, RFC1, RFX2, RGL2, RGMA, RGS10, RGS4, RGS5, RGS7, RHOG, RIOK3, RNF11, RNF167, RNF5, RNPEP, RP9, RPA1, RPA3, RPL19, RPL21, RPL22, RPL23, RPL23A, RPL27A, RPL29, RPL30, RPL4, RPP14, RPRM, RPS13, RPS15, RPS19, RPS4X, RPS5, RPS6, RPS6KA4, RRBP1, RSPO3, RTN4, RUNX1, RUVBL1, RXFP1, RXFP2, S100A10, S100A11, S100A14, S100A6, S100A8, S100A9, SAA1, SAMHD1, SAMSN1, SCARA5, SCARB2, SCARF2, SCEL, SDC1, SDCBP, SDF4, SDK1, SEC61B, SEC63, SELENBP1, SELENOP, SELP, SEMA5A, SERPINB11, SERPINH1, SERTAD2, SESN1, SETD7, SFN, SFRP4, SGK1, SH3BP2, SH3GL2, SH3GLB1, SIGLEC10, SIN3A, SIRPA, SIRPB1, SIVA1, SIX1, SKAP2, SKIL, SLAMF8, SLC11A1, SLC11A2, SLC14A1, SLC15A2, SLC15A3, SLC19A1, SLC1A1, SLC1A3, SLC24A3, SLC25A28, SLC26A4, SLC29A1, SLC2A1, SLC2A6, SLC30A7, SLC38A2, SLC39A4, SLC39A6, SLC43A1, SLC5A5, SLC5A8, SLC66A3, SLC6A2, SLC6A8, SLC7A11, SLC7A2, SLC8B1, SLCO2A1, SLCO4A1, SLK, SLPI, SMAD1, SMAP1, SMARCA2, SMOC1, SMOX, SMPDL3B, SMTN, SMYD2, SNAI2, SNAP23, SNAP29, SNAPC4, SNN, SNX1, SNX10, SNX18, SOAT1, SOCS2, SOCS3, SOD2, SORBS1, SOX17, SOX18, SOX4, SOX9, SPARC, SPAST, SPHK1, SPOCK2, SPON1, SPP1, SPRR1A, SPRR1B, SPRR2A, SPRR2D, SPRR2E, SPRR2F, SPRR2G, SQLE, SRC, SRPX2, SRSF3, SRSF7, SSBP2, SSPN, SSRP1, ST3GAL1, ST3GAL6, ST6GALNAC2, STAB1, STAT3, STX11, SUCLG2, SULF1, SULF2, SULT1A1, SUN1, SUPT3H, SURF1, SURF4, SV2B, SYF2, SYNM, SYNPO, TAF13, TARDBP, TAX1BP1, TAX1BP3, TBC1D17, TBXAS1, TCEA2, TCF21, TCF23, TCIRG1, TECR, TEF, TERF2IP, TES, TESK1, TET1, TFRC, TGM1, THBS1, THBS2, TIMM10, TIMM44, TIMP1, TIPE3, TLR2, TLR4, TLR6, TM6SF1, TMC5, TMEM119, TMEM132A, TMEM237, TMEM25, TMEM9, TMIE, TMPRSS2, TMPRSS4, TNC, TNF, TNFAIP2, TNFAIP3, TNFRSF11B, TNFRSF12A, TNFRSF13C, TNFRSF19, TNFRSF1B, TNFRSF21, TNFSF13B, TNNT1, TNXB, TOX, TPI1, TPM3, TPM4, TPP1, TPRKB, TPST1, TRAF5, TREM1, TREM2, TREX2, TRIM2, TRIM45, TRIO, TRIOBP, TRIP12, TRPS1, TRPT1, TSC22D1, TSPAN32, TSPAN8, TST, TTC3, TTC8, TUBA1C, TUBA8, TUBGCP2, TUSC2, TXN, TXNIP, TYROBP, UBA1, UBD, UBE2F, UBE2Q1, UBXN6, UCK1, UCK2, UHRF2, UPK3B, UPP1, UQCRB, USP11, USP2, VAMP4, VAPA, VCAN, VCL, VEGFA, VEZF1, VKORC1, VMP1, VPREB3, VPS29, VRK1, VTI1B, VWA5A, VWF, WASF2, WDFY1, WFDC1, WFDC12, WIPI1, WNT16, WNT5A, WNT7A, XDH, XPNPEP2, YBX3, YWHAB, YWHAG, YWHAQ, YWHAZ, ZBTB8A, ZC3H12A, ZC3H7A, ZC3HC1, ZDHHC14, ZEB2, ZFAND3, ZFP30, ZFP41, ZFTRAF1, ZFYVE21, ZKSCAN5, ZMAT3, ZNF280D, ZNHIT3, ZSCAN12
